Paper: PMC12289921 (part 3 of 13)
Source: Rummagene, which extracts columns of genes from supplementary tables. Genes are given as human symbols even where the study used another organism, and not in the table's order.

Column: 41467_2025_62099_MOESM4_ESM.xlsx-ALV-05-184-01-Gene_Symbol
Genes (993): CAT DDX21 EMG1 ANP32A MED20 PSMB7 CPSF7 AFG2A HRNR PRPF6 RBM34 RPLP2 GAPDH LRRFIP2 ME2 PHF6 CALR PINX1 ACIN1 GNAI3 ATP5F1B PSMD7 C11orf98 PRMT1 CLTA HNRNPH2 PSME2 TUFM DBN1 HNRNPUL1 TMOD3 MAD2L1 KARS1 HSPH1 RUVBL1 PSMD11 RBM14 PIN4 NUP50 TSLIG3B EEF1B2 RPL27 MTDH MSH6 ARHGDIA ARPC2 TMPO TUBA1C USP39 DAZAP1 PWP1 SEPTIN9 SYNCRIP MCM6 RBBP7 PCBP2 MYO1G RPS17 ACTR1A NAP1L1 RPL19 PARK7 PRPF4 FABP5 NOP14 GSPT1 TUBB4A NDUFV3 PYM1 CPSF1 EXOSC4 BUB3 ANXA1 EXOSC5 PPP2CB HSD17B4 MAP7D3 DNAJB11 MYH9 RFC3 PDCD2 EEF1A2 API5 STAU1 PRDX3 LRRC59 ENSA EXOSC6 MCMBP RAB35 VIM PSMA7 EIF4G1 NASP RTRAF MDH2 ARPC1B HADHB DDX6 RPL7A TPI1 NOP2 HNRNPC GLUD2 CSE1L COX4I1 NIFK CAPZA2 ARCN1 ECH1 GRB2 TSLIG2 NOP16 MCRIP1 ZRANB2 EEF1E1 RPS11 RPLP0 PSME1 RPS13 SRSF6 CNOT9 PSMD9 HMGA1 DHCR24 AASDHPPT PPP6C ZAP70 DYNLL2 MRTO4 MCM7 AHCY PGK1 CTBP1 EXOSC8 RPS4Y1 SRSF3 RSL1D1 EIF4A3 HADHA MTA2 YWHAE CPNE1 HNRNPA3 CCT4 PAICS DNAJA3 SLC25A5 VAV1 CDC45 SSRP1 ALDH18A1 ERH SF3A2 RPS25 SMARCC2 H1-3 RPL10 RPL13A UBXN1 ARPC5 KIF2A HSP90AB1 EIF5 POLD3 TPX2 ZNF22 COPB2 EVL TUBG1 SLIRP STK39 STIP1 CCAR2 SNRPB DRG1 YWHAB SUGT1 RBM15 SMARCE1 ABCF2 IKZF1 RPL18A FASN DNAJC8 PABPC1 NDUFAF2 RAP1GDS1 SRPRB DEK HSPE1 NDUFS3 VRK1 YWHAQ NOP56 RBM3 VBP1 RPL36 PSMD8 RFC4 RPL7 SRM RPS7 PDIA4 RBM28 POLD1 HNRNPL CHTOP GART CCT5 SUCLG1 POLR2C NUP98 RPS10 ACTR2 STMN1 GTF2B PFDN2 XRCC5 MTHFD1L RPS15 GANAB PSMA1 PPIB RPS14 ACTL6A UPF1 NUDT5 SRSF7 RRP1B MBNL1 G6PD HNRNPU TUBB EDF1 RNF2 THOC3 TALDO1 SDHA CGGBP1 PARP1 NOLC1 PNN PGAM5 EIF2S1 EIF3G STOML2 FYB1 KRR1 DIMT1 NTPCR IFI16 DCTN2 TUBA1A RPL34 ARHGEF2 PCNA UBA1 SMC3 CDKN2AIP HNRNPF MYH10 RPS3A EXOSC1 CCDC86 UBAP2L FUS U2AF1 GRAP2 PDIA6 NSUN2 RTCB SLC25A4 POLR2E EIF4G2 MAP4 HP1BP3 DNAJC10 EXOSC10 GRWD1 RPS27L CFAP20 WIPF1 NAT10 RPS2 ZNF346 HELLS RALY HADH LCK RPL30 RFC5 TIMM50 CTBP2 VCP TRMT112 WDR74 MAPK1 APOL2 CDK1 SPTBN1 PDHA1 BLMH NDUFS6 NUP155 SLC3A2 SLC25A6 RPS20 TUBB2A HMGB2 PSMC4 GALK1 EML4 SF3A1 FKBP4 CTPS1 RPL31 CPSF3 PA2G4 HSPA14 RPL24 CDC37 HSDL2 NARS1 HNRNPA1 DSP SH3BGRL GGCT ACAD9 NUB1 SNRPA1 NDUFS1 RPL8 PPP2R1A SCCPDH PHF5A SF3B3 CDK5 HNRNPD RBM22 HDAC1 IMPDH2 RHOA LSM4 KNOP1 DDX39A EIF2B1 SHMT2 ABCF1 NPM3 H1-10 RBM4 TRIM25 PRPS2 PSMG1 ARPC4 ARF4 GATAD2A IARS1 PSIP1 ACLY ZBED3 DNAJA1 HNRNPA1L2 MCM5 RUVBL2 DSC1 EIF3E RPL38 NUMA1 NDUFA6 CSTB TPD52L2 EWSR1 CAPZB RPS23 HSP90AA1 RARS1 MRPS26 NACA NUBP2 MYL6 PABPC4 COXFA4 TUBGCP2 DNAJC9 HSPA4 ACSL4 NDUFA9 EIF2S2 FARSA EIF4B HNRNPK RPS4Y2 EIF4A1 MKI67 PSMB2 LIG3 PRMT5 AKR1B1 HNRNPUL2 PRPS1 EIF3D RAB11A SKP1 SNRPD2 TUBB1 ZC3HAV1 EIF5A CAPRIN1 ECHDC1 CALU NPM1 RPSA PSMA4 EEF2 TRIR XRN2 PLEKHA2 POTEJ ZNF207 DHX33 TPM4 EIF4E PDHB DDX50 LRRC47 SEPTIN7 PFKL USP7 TARDBP DDA1 DDX23 PCBP1 SUB1 HNRNPR NAA50 SAP18 KPNB1 COPG2 HNRNPCL3 SRP68 YBX3 MRPS28 ACSL3 GAR1 IPO7 NMT1 RPS26 PSMC5 TCP1 RPL9 HNRNPM JUP IKZF3 C1QBP DDX3X MCM4 MYL12A MSN RRM1 PPIL1 HSPBP1 MRPL16 NIPSNAP1 RPL35A TCEA1 TCERG1 RPL28 WDR5 ARHGDIB ERP44 LARS1 GSTP1 SLC25A3 MATR3 DLST RPL36A PDIA3 MRPL11 FUBP1 SEH1L HMGB3 WDR1 ETF1 NDUFAF3 GLO1 EFTUD2 XRCC6 TIMM44 DHX15 DPYSL2 RCC1 RPL11 H1-5 AHSA1 TAF15 EIF5B PRDX2 POTEE DNAJA2 HNRNPH3 ATP5PO PFN1 RPL17 POLDIP3 ATP5PD COPA PSMC6 VDAC1 SUCLA2 TUBA3C RCC2 N4BP2 SPTAN1 EIF3B PRDX4 GFM1 DYNC1I2 AIP LRPPRC PPP1CB PEBP1 MANF SNRPB2 SF3B1 RFC2 STAT3 HNRNPH1 NUDC SRSF9 RPF2 STRAP PNP ATP5F1A CPNE3 MAGOH NDUFV1 CDK6 ADSL USP5 RBM8A ADAR DDX47 RBM17 VAT1 MAPRE1 WAS FAM120A RO60 JPT1 CHCHD3 PSMD1 SF3B4 AGPS PRRC2C SFPQ ENY2 NUP37 COPE DDX52 RAVER1 DUT GLYR1 MRPS12 ALDOA WDR77 IGBP1 SND1 RPS29 COPB1 SMC2 SF3B2 MRPS23 TRIP13 SUPT16H DDB1 GARS1 PPIH EZR CHLSN CRIPT P4HB APEX1 CCT8 PPM1G PRPF19 PSMB1 WDR82 IDH3B CACYBP ILF3 ARGLU1 RANGAP1 DDX41 NAP1L4 NUSAP1 SRP14 WTAP DNAJB1 HNRNPAB CTSD SMC4 ARPC3 MSI2 H2AX TRIM28 CNBP MSH2 RBM39 LDHB DCXR GDI2 CCT2 PSMD2 ZFR PPT1 CBX3 XPO5 NUP153 RPL12 SYNJ2 NOL7 BCLAF1 WBP11 ABCE1 RANBP1 KPNA2 MORF4L1 G3BP2 NOP10 NHP2 YWHAZ HMGN5 CSTA ERGIC1 DARS1 NXF1 CAPN1 PPP1CA TKT EIF2A MAT2A HSP90B1 NUCLEOLIN PSMC3 H4C1 DERPC SNRNP40 CHAF1B PCLAF GNB1L ADA SARS1 BYSL HSPA5 SMU1 DDX5 RBMXL2 RPL10A ATXN2L CAPZA1 FBL RPL27A SNRPD1 METAP1 RPL3L HSPA1L SDHB PPP2R2A RPS18 OLA1 SET LSM6 COPG1 CBFB SRP54 DDX18 PLRG1 GOT2 PRPF8 SARNP EXOSC2 TOMM34 CCDC124 MCTS1 PKM SLX9 PDS5A HSD17B10 PSMD13 UMPS CNP HDAC2 POLR2B PSMA2 SEPTIN2 NME1 RB1 GMPS MCM2 RAN FEN1 COX5B PRKDC PFDN6 HYOU1 FBLL1 EEF1G PAM16 IKZF2 HNRNPA2B1 TPM3 MACROH2A1 SKIC8 FMNL1 PDAP1 PSPC1 ACTG1 WDR48 CYCS DLD YARS1 PSMD3 CS VARS1 RPL6 MYH14 RPP30 PSMA3 PTMA DECR1 CAD FLNA MRGBP PSMC2 CHD4 EIF6 TRA2B LDHA SLTM THRAP3 RPS4X RPS6 RPL26 RPL13 EIF3H RAC2 YWHAG MYB CDC73 LCP1 SNRPA LMNB1 EPRS1 ANXA5 GFPT1 PSMC1 PGD MAX FDFT1 MTHFD1 HSPD1 G3BP1 GMPPB TPM1 SART3 NUP93 RPS9 KHDRBS1 EXOSC7 RBMX EIF4H NSF HDGF AIFM1 RPS28 DNAJC7 VPS4A RPL23A ALYREF BUD31 PPM1B TRIM21 SERBP1 HAT1 STRBP DSG1 RDX CAND1 KHSRP RPL5 SIVA1 PHGDH SMNDC1 RPS12 KDM1A DDX39B EIF4E2 MRPL58 IDH3A MRPS7 PRPH HSPA1A RPL14 PSMA5 POLR2H PCMT1 PSME3 SF3B6 RNPS1 CRKL CORO1A FKBP5 PELO ILF2 MYL6B MCM3 CCT7 RPS15A BAG2 SETSIP TARS1 GSK3B TBL1XR1 VPS35 RPS5 PAFAH1B1 DNAJB6 IDH2 SEC13 PSMD4 H2AZ2 SNRPD3 CALM2 SAE1 HSPA9 CSTF2T FRG1 MTHFD2 GSTO1 RBM10 LMNB2 VPS26A CASP14 MAT2B SART1 PDS5B CRBN RPS8 SMARCA5 NDUFA7 PFKP U2AF2 FKBP3 PCNP RPL35 NOP58 SH2D1A RPL15 ANP32B SERF2 SRPK1 RPS3 DYNC1H1 IGF2BP3 CSDE1 EED XPO1 UHRF1 SRP9 TRMT10C LLPH CLTC PPA1 NONO PFKM CC2D1A SRP72 HPRT1 BANF1 RAE1 SSB NRDC TCF7 HK2 RACK1 CLPX HNRNPDL PHB2 DDX1 DHX9 PSMD6 IQGAP1 ANXA6 UCK2 MTREX RPS16 PRPF3 RAB7A HSPA6 CDC5L MARS1 RBBP4 COPS4 EIF3I CTNNBL1 RNH1 YTHDF2 LARP4 SMC1A CIRBP RTF1 PTBP1 SNRNP200 PSMA6 ELAVL1 H3-7 GNB2 NSMCE3 DDX24 CUTC FARSB HTATSF1 FUBP3 IK EBNA1BP2 PUF60 EXOSC9 CLPB TFAM MRPL14 RPL37A RUNX1 RCN2 LSM8 SNU13 DKC1 DDX17 C8orf33 GNAI2 HCFC1 SRSF1 RPS24 PDLIM5 EIF2S3 HSPA8 RPS21 PRDX6 CCT3 GTF2I CCT6A CAP1 RPL32 MYL4 ELOB ATAD3A RPL18 RPL23 SRRT EEF1D SNW1 NUDT21 ACTR3 LASP1 THEMIS CFL1 SF1 COX6C RPIA RPS19 PBDC1 CSNK2B RPL21 MORF4L2 YBX1 HNRNPA0 SRRM2 SLBP ATP5F1C TCOF1 RPL4 RPL3 NDUFA10 ENO1 PABPN1 H2BC4 PHB1 SEPTIN6 CSNK2A3 FMC1 TOP1 RRP9

Column: 41467_2025_62099_MOESM4_ESM.xlsx-DGY-02-126-Gene_Symbol
Genes (1127): ABCF1 CHD4 PSME1 PGAM1 HADHB HYOU1 HNRNPH2 CLTCL1 PFDN2 NDUFA6 CCAR2 CPNE3 CHTOP GATAD2A RBM34 SDHB SRRT TUBGCP2 KPNA4 BAG2 TBL1XR1 PDIA6 NSUN2 HSPE1 HNRNPK SRP72 LSM8 RPLP0 YARS1 RRP9 TRIR ANXA6 CANX SRPK1 YWHAZ GMPPA MAP7D3 DDX21 HTATSF1 SLC25A6 HSPD1 SRSF7 SLC25A3 PBDC1 CDC42 H1-10 CDK1 PSMD12 RARS1 GTF2I PPP2CB IPO5 SNRPD1 DERPC CIAPIN1 BZW1 SEC13 RRP1B YWHAE PRKCSH UHRF1 RPIA NPM3 MSH2 RPL15 AIMP1 DLST EED EVL THRAP3 APOL2 PLRG1 TRIM25 RPS17 POLR2C MAT2A ANP32A AIFM1 TRIM21 CTBP1 EEF1G PHB2 PHF5A HRNR HNRNPDL EIF2S3 VDAC2 MRPS27 ZFR ARPC1B SPTBN1 PIN4 DDX5 HMGCS1 DDX23 NDUFA10 FMNL1 HNRNPA1 RPL14 NOP16 RUVBL1 C1QBP CDV3 RAB11A TUFM COPB2 ATP5F1C DARS1 EIF4G1 SAFB2 JPT1 PFN1 IGBP1 MDH2 RPS3A MCMBP PEBP1 EIF3B NUFIP2 MSI2 DCXR PNP NDUFS3 RPF2 KDM1A POLRMT RPS4Y2 RPL19 PRDX4 MRPL55 USP5 RAC2 PDS5B G3BP2 DDX47 NIP7 DDX24 CHCHD3 HNRNPH1 EXOSC2 ILKAP RPLP2 ENY2 PCNP RPL27 CAPZA1 PINX1 PSMD3 GMPS RPL36 PRPF8 BUD31 OLA1 SEPTIN7 ACTR3 RPL26 STAT3 CTSD APEX1 HSD17B10 SLIRP FIP1L1 AASDHPPT HSD17B12 DNAJC8 NASP MRPS12 RPS7 GAPDH CSTF3 FEN1 RPS9 VASP PAK2 NDUFS6 CPSF3 ATAD3A CTPS1 UNG USP7 FMC1 POLR2B NIFK PTBP3 RCN1 TOMM34 NUBP2 MRPL9 EXOSC8 MRPS23 THEMIS HSDL2 COPA ACOT7 EIF3I TCERG1 GRAP2 EZR THYN1 VBP1 PSPC1 DRG1 PAM16 KARS1 RBM28 CORO1A C8orf33 METAP1 PRPF4 CDK5 NUP107 ARHGDIB GNL3 FUBP3 RPL35A CD2AP CAPN1 ALDH18A1 DNAJB11 RBBP4 PSMC3 NOP2 PRPSAP2 NOP56 NUMA1 IGF2BP3 PCNA DDX50 BCLAF1 IPO7 PGK1 PSMD9 PRDX6 HMGB2 NACA PGD EIF4A3 NARS1 RPL13 COX6C ELOB NUSAP1 SF3B5 SART1 XRCC5 SF3A3 PABPC4 PDIA3 PSMG1 PRPS2 CSDE1 RPL37A DDA1 SMARCE1 PRPF6 CIRBP COX4I1 HPRT1 WDR1 NOP14 PABPN1 IDH3A RPS15A MAGOH PPM1A MARS1 DDX39B ZRANB2 RPS28 EXOSC4 SNU13 PSMD8 CAPZA2 RPS24 THOC3 MYH14 VAV1 RPL18 RUVBL2 SYNCRIP ILF3 SCCPDH CNOT9 PARK7 ECH1 DHX36 CHLSN IMPDH2 ATIC WAS RBM14 PPIL1 DNAJC10 PSIP1 RFC5 FUS SF3B6 NUP98 TMOD3 CSNK2B SRRM2 MAX RBM8A RBBP7 DDX1 USP39 CDK6 YTHDF2 EIF5A AHSA1 EIF3E MRPS18B DHX33 EEF1B2 GNAI2 HSPBP1 TPM4 NXF1 RPP30 EIF4A1 EDF1 ACLY FASN FBLL1 SF3B3 EIF3H KRI1 GRWD1 POLD1 AFG2A RPL21 SRP9 SND1 CTNNBL1 FABP5 CAND1 PA2G4 EIF4E2 RPS12 PDHA1 CD3D NDUFA7 ADAR SET CPNE1 PRPS1 CLPB MTA2 BANF1 MRPL14 SIVA1 CCT5 MRPS28 PSMA4 HSPH1 PPP2R2A CCT8 POTEE FDFT1 CCDC86 RPL35 RFC2 SHMT2 MRPS7 RACK1 KIF5B WDR48 RPL7A RPL32 RPS25 ZNF346 TCP1 TAF15 MED20 RPL18A ATXN10 EIF2S1 MCM6 ECHDC1 PPP6C SLC3A2 RPS19 NDUFS2 RPS18 NSMCE3 SYNJ2 STOML2 SNRPA SUB1 YBX1 PGAM5 DNAJC9 MCM2 ERP44 SERF2 UBTF TOP1 NUDT21 PSME2 PSMA2 NOLC1 HADH SNRPD3 N4BP2 DNTT ENSA TRMT112 ANXA1 PRPF19 PSMC5 NUP153 PPHLN1 IDH3B ACTR1A EXOSC7 ACIN1 H4C1 CAP1 RANBP3 MTA1 ANP32B CS TIMM44 DHCR24 DDX17 EIF3D CENPV EIF6 NUP50 TRMT10C DNAJA1 TARS1 GART MRPL58 HSPA9 SH3BGRL SH2D1A H1-5 MSH6 RPS16 PSMD4 MTHFD1 PNN POLR1C CSE1L MYO1B CNBP PSMD5 ZC3HAV1 CSTB RPL36A ARHGDIA LMNB1 MAPK1 ETF1 ATXN2L CNOT1 ATP5F1B SMARCC2 HNRNPU PSMD6 PHF6 NDUFAF3 PPP1CA MRPS31 RBM4 RPSA TUBB1 GARS1 RPS3 P4HB COPG2 NONO RPL28 NDUFAF2 CNP PSMB8 MTHFD1L COPS4 EXOSC10 EEF1E1 LARS1 VCP RBIS KIF2A DUT COPG1 GLYR1 TPM3 CAT HNRNPF KIF22 GSK3B SEC23B STIP1 CAPRIN1 LSM6 TFAM ADA CCT4 PCMT1 SFPQ PTBP1 PSMD7 GANAB PRPF31 TFRC GPS1 DSP CRBN CSNK2A2 UCKL1 HSPA1L MKI67 SLC25A4 RPS23 PDLIM5 MATR3 HNRNPA0 CPSF1 SKP1 UBA1 NSF QARS1 EIF4G2 DDOST EXOSC1 PSMC1 RPS20 PCBP1 TPI1 ILF2 SMC4 CUL2 SEPTIN2 MCM5 EFTUD2 DBN1 HNRNPA2B1 SNRPA1 CALM2 PRMT1 UGGT1 FKBP3 NPEPPS GRB2 ABCF2 CDC73 ZAP70 PSMC6 TRIP13 RPA3 TSLIG2 RFC3 MYL6B DDX46 EIF5B NAT10 PPM1G HNRNPCL3 FAM162A NDUFV1 SRSF3 HK2 RSL1D1 SEPTIN1 TUBB4A TCEA1 CFL1 AAMP RPS29 HSPA4 TPX2 HNRNPR SSB ACTN4 UGDH FARSB FRG1 PPM1B GNAI3 POLDIP3 NAP1L1 RAN EIF4B ARGLU1 SF3A2 NUP93 CHAF1B H3-7 MRTO4 SEH1L CUTC VDAC1 RPA1 EWSR1 RPL6 UCK2 ACAT2 GMPPB RBM10 CPSF7 BUB3 NPM1 WIPF1 ZNF207 RHOA DDX18 PRDX3 PHB1 FYB1 SMC3 CCT2 ARHGEF2 LMNB2 PSME3 EIF2S2 HARS2 SUCLA2 HNRNPUL1 DNAJB1 PLEKHA2 DDX39A VRK1 TUBA1C STRBP SUPT16H NTPCR PFKM RCC2 MANF PRMT5 APMAP RPS15 DCTN1 HSP90AB1 GAR1 PDIA4 ACAD9 PSMD2 MZB1 IKZF1 LSM4 ADNP ACTG1 WBP11 GLIPR2 TXLNA TLN1 TXNL1 MCM3 SNW1 HCLS1 SSRP1 SMARCC1 RPL10A HSP90AA1 ERGIC1 RPL13A FAM32A MRGBP ERH TRIM28 ENO1 YWHAG IARS1 PRDX2 SRSF6 F5 PRKRA RPL7 MCTS1 RNH1 MAD2L1 NDUFS1 CRKL EIF1B ARCN1 SRP14 G6PD SLBP CAPZB RB1 SAP18 PHGDH TCF12 RAE1 SMARCA5 ACTL6A PCBP2 TPM1 UMPS SNRNP70 VARS1 SART3 PPP1CB MRPS10 PUF60 DEK CWC15 SRM SF3B2 SARNP PSMA5 RPL12 SLTM DHX15 HSP90B1 DDB1 HELLS SDHA ANXA5 VPS35 JUP PSMD11 MTREX LCK RPS11 DNAJA3 RPS4Y1 HDGF CSTA HSPA1A CDC45 HAT1 FAM120A YBX3 RPRD1B RAB1B DDX52 CSNK2A3 ANAPC10 H1-3 HP1BP3 CALR MCRIP1 PWP1 DECR1 DAZAP1 CC2D1A RBM22 TAGLN2 TCOF1 G3BP1 PSMB2 MYL4 TUBB KNOP1 NDUFV3 NMT1 CBX3 DSC1 TARDBP SLX9 YWHAQ UTP18 PRPF3 HCFC1 DNMT1 PRPH RAB7A CDC5L ARF4 PSMA6 DNAJA2 RPL11 CGGBP1 CPSF6 RPS21 GLUD2 CALU HNRNPAB SNRNP200 HNRNPA1L2 DHX30 DYNLL2 NAP1L4 JPT2 EIF4H TCF7 HNRNPH3 H2AX RPS5 DDX41 XPO5 MYL6 RPL3 TUBG1 CLTC NRDC DPYSL2 CCDC124 AP2A1 RPL23 ME2 NHP2 EIF3G PSMD1 FARSA UBXN1 RPL5 CRIPT TMX1 PSMA3 AP1B1 GLUD1 KHSRP PPIB PPP2R1A ATP5F1A MRPS26 PSMA1 CACYBP NAA50 STEEP1 CTBP2 DSG1 MORF4L2 TIMM50 PPA1 DHX9 LIG3 RBMX HDAC1 U2AF1 GDI2 COPE EMG1 LANCL1 PYM1 UBAP2L HSD17B4 RPL8 IDH2 RO60 PBK RPL3L PDHB NIPSNAP1 GSTP1 CASP14 SRSF5 SNRPB PDCD2 SMC1A LASP1 IK RPS13 GNB2 DYNC1I2 HADHA SLC25A5 BYSL RDX DDX6 STRAP RPL34 RTCB MAP4 SMU1 WTAP DNM2 SETSIP RPS10 SPTAN1 MYL12A RPS8 KRR1 COXFA4 PRRC2C FKBP5 PFDN5 LARP1 EML4 ATP5PD MAPRE1 EBNA1BP2 WDR82 TUBA3C PAICS EEF1A2 ABCE1 XPO1 PSMB3 HSPA6 OXSR1 TRA2B RPN1 RNPS1 DOCK2 SRP68 MTDH MSN CCT3 POTEJ MORF4L1 DNAJB6 MYH9 RUNX1 DCAF7 GALK1 H2AZ2 HNRNPC TKT RFC4 SF3A1 UPF1 MRPL37 SUCLG1 MCM4 SAE1 MACROH2A1 COPS3 DYNC1H1 ARPC2 AKR1B1 PSMC2 CHMP4B HDAC2 HNRNPA3 PKM WDR74 STAU1 SSBP1 MAT2B GTF2B LRPPRC PFKL ATP5PO AP2M1 STK39 ACTR2 NCOA5 PPT1 SMNDC1 XRN2 SKIC8 RAVER1 RPL31 DLD LCP1 MYH10 DCTN2 HMGB1 ERAP1 SNRNP40 MED4 LRRFIP2 NUP37 CCT7 LRRC59 LRRC47 NHERF1 SNRPD2 PFDN6 PSMA7 EIF4E RPL10 NUDC NUB1 RRM1 RTF1 HSPA5 RPL38 PFKP GPI ATP6V1B2 TPD52L2 PABPC1 IFI16 CLPX DIMT1 RAB35 ARPC3 FLNA RPL9 MYO1G MRPL38 FUBP1 API5 HNRNPUL2 SF3B4 HMGN5 VPS4A EIF2A RBMXL2 RPS4X EEF1D AGPS CDKN2AIP EXOSC5 AHCY ST13 LBR HMGB3 PAAF1 ALDOA LARP4 GFPT1 LDHB SNRPB2 U2AF2 CAD TRA2A NOB1 DDX51 PARP1 HNRNPL NUP155 WDR77 KPNA2 NUCLEOLIN YWHAB PAFAH1B1 RPS26 MRPL11 ARPC5 PTMA RPL27A PRKDC ALYREF ELAVL1 ACSL3 DNAJC7 PDS5A COPB1 PYCR1 MRPS35 SF1 ADSL STMN1 RBM39 LDHA SRSF1 GLUL GSPT1 TUBB2A UBA2 IQGAP1 KPNB1 TUBA1A EPRS1 TSLIG3B FKBP4 PSMC4 NDUFA9 RPS27L VAT1 UCHL5 SRP54 RPS14 NOP58 GOT2 HNRNPD RBM15 WDR5 XRCC6 CBFB GFM1 RCC1 SMC2 RTRAF RPL17 AK2 MBNL1 EXOSC9 H2BC4 SERBP1 PELO RPS2 EEF2 KHDRBS1 MTHFD2 RANGAP1 PDAP1 RBM3 EXOSC6 PCLAF RPL24 MRPL43 TMPO PPIH MYB HNRNPM LLPH CCT6A SRPRB AIP DKC1 CEBPZ WDR18 CFAP20 POLD3 MRPL16 RANBP1 HSPA8 EIF1AY NME1 HSPA14 RAP1GDS1 SRSF9 GNB1L PSMB1 ZNF22 RNF2 RPL4 DDX3X RCN2 MCM7 SEPTIN6 RPL30 SARS1 NOL7 FBL NOP10 VIM RBM17 SEPTIN9 ARPC4 ACSL4 POLR2E RPS6 RALY C11orf98 RPL23A EIF2B1 SF3B1

Column: 41467_2025_62099_MOESM4_ESM.xlsx-TM-04-064-02-Gene_Symbol
Genes (1047): HSPH1 TUBGCP2 EIF2S1 PARK7 TOMM34 SRSF9 SRRT KARS1 SEH1L PAFAH1B1 RBM3 HMGB2 ACTR1A ATP5PD RPL35A LLPH CHCHD3 PLRG1 CMTR1 HSP90B1 MTHFD1 DOCK2 PRDX4 SRPK1 SNRPA TPM3 TUBB1 NSUN2 EIF2S3 ARHGEF2 NOP56 HDAC1 USP7 HNRNPL UGGT1 CASP14 EXOSC6 LCK PCNA ZBED3 FBL JPT1 NOP58 FABP5 CSNK2B TBL1XR1 HNRNPU GART U2AF1 DDX3X NHP2 YWHAZ MTHFD2 POLD1 ABCE1 ZRANB2 PABPC4 ACLY PRRC2C IGBP1 USP39 VARS1 HNRNPH3 NSF RBM17 TUBB4A RRM1 PRPF19 MTA2 ARCN1 RPL37A ETF1 STRBP PATZ1 IFI16 ELOB RBM15 ATAD3A SRP9 NUP155 PYM1 RPL13A IDH3A C8orf33 ZC3HAV1 FUBP3 RUVBL1 MAP4 CRIPT GNAI3 MBNL1 VRK1 EXOSC4 ATP5PO PDIA3 MCMBP CTNNBL1 FYB1 PRPF4 RPS27L COPG1 SEPTIN7 PPM1G IDH3B RPL27A WDR18 STOML2 HSPA5 PRDX6 RBBP4 TRIR DNAJA2 MDH2 LRPPRC YBX1 TUFM LMNB1 GPS1 GATAD2A POLDIP3 RTF1 KNOP1 NMT1 FN3KRP NIPSNAP1 IQGAP1 DDB1 SEPTIN2 PRPF8 LMNB2 SRSF6 CORO1A MCM2 ARMC6 NOP10 PABPN1 MYL6 SH3BGRL GANAB MAP7D3 MRTO4 RCOR1 SSB HCFC1 FAM120A COX4I1 RFC2 PSMC5 ELAVL1 DDX23 DHCR24 PGK1 EIF2A MRPL11 PPA1 RO60 FKBP4 SPTBN1 SND1 DYNC1H1 HSPA6 RDX TCERG1 JUP LRRFIP2 VCP EIF3F HSD17B10 RFC5 VPS4A SLC3A2 TIMM13 HMGN5 SRSF7 FKBP5 PSMC1 NARS1 RPL26 DLST DCXR DDX5 PSMD3 DGKA BYSL CPSF7 ACTR2 EDF1 GSK3A STK39 PA2G4 CNBP AIFM1 CDK5 PIN4 TSLIG2 TUBB EIF4A3 CTSD ANP32A RPL24 PHGDH SFPQ SPTAN1 TUBA3C PCLAF NDUFS1 DDX52 GLYR1 COPB2 CNOT9 MDH1 EXOSC8 FEN1 EIF3CL RPL22 EIF3H CSNK2A3 HARS2 HP1BP3 HSPA14 RPL35 PSMD7 SMARCA5 RPS19 SNRPD3 MRPS23 DEK FAM32A SNRPD1 RNMT RPS26 RPS12 CLPB NDUFA7 MORF4L1 SF3A1 RPS18 CSTF2 HNRNPR GMPS PPIL1 RPL10A FDFT1 NASP NUB1 DDX41 EEF1G SSRP1 SMARCE1 HNRNPUL1 GMDS SRM H2AX PRKRA EIF2AK2 UPF1 PDIA6 TOP1 PSPC1 YWHAQ ZNF346 STRAP NIFK SF1 CIRBP UBXN1 SNRNP200 GTF2B SRSF1 NOL7 PSMA2 ARGLU1 ENY2 NSMCE3 BAG2 GPI RCC2 WDR1 FMC1 RNPS1 MAGOH CRBN CHAF1B VAV1 RPLP0 ANP32B NDUFS3 CCDC124 PSMB3 HNRNPA3 MRPS26 MRGBP PPP2R2A PSMB2 ARHGDIA EED TRIM21 CDC5L MTHFD1L TSLIG3B EIF3D PPIB MARS1 RPS9 DLD KIF22 SAE1 RAB2A FUS IKZF3 MED20 CAP1 RPL6 RUNX1 SMARCC2 EIF5B UBA1 RPL32 EXOSC1 PSMD2 PSMD6 RANGAP1 H1-5 ADAR POTEE USP5 PSMG1 ARPC1B ANXA6 PELO CHLSN WAS DNAJB1 OLA1 NDUFAF2 COPS4 CCDC86 SNRPB GNAI2 GRB2 LANCL1 NOLC1 SLC25A3 RPL15 SMC4 HNRNPH1 POLR2C SRP54 HADHB ATP5F1A CDK1 RPF2 CGGBP1 CPSF3 RFC4 PSIP1 ASS1 GAR1 EML4 UCK2 TUBG1 AHCY HK2 MCM6 RPL36 MSN MRPS12 ILF2 DDX47 ATXN2L KIF2A STMN1 SNU13 NPM3 SEPTIN6 CLTC EWSR1 APMAP PSMA7 HNRNPA1L2 VPS26B BUD31 HCLS1 RPL3 ZFR CSE1L RPS24 POLR1C DHX33 PKM CCT6A CS PPP2R1A CAPZA2 RPL36A UBAP2L WIPF1 PFN1 PSMA1 RPS20 MCM4 CCT2 RAN GSPT1 TCOF1 SRSF3 RCC1 HRNR PYCR1 HPRT1 SMARCC1 AASDHPPT RPL28 SDHB CTBP1 RAB7A PNPT1 POLR2E WDR77 MRPL16 MAX ERH RB1 SF3B3 TRMT112 SAP18 PDS5A PPP1CB RPS13 PPIL4 ARPC5 RPN1 TRIM28 TARDBP EBNA1BP2 HSD17B4 RPL8 PFDN6 DDX17 SLTM PWP1 GLUD2 THOC3 NUP93 G3BP1 COPE H1-10 PSMC3 ACSL4 DKC1 EZR HNRNPA1 CD2AP SYNJ2 NUMA1 KPNB1 RPL14 CAD RAVER1 EIF4A1 RBM22 PRDX3 IARS1 LDHA PSMA3 DIMT1 PTBP1 RPL7 NTPCR SF3B4 PRPF6 PSME2 HSP90AB1 GFM1 EEF1B2 GRWD1 FRG1 KHSRP CCT8 CALR P4HB HSPA4 RPL18 EMG1 VBP1 RPL18A HNRNPD RTRAF RACK1 PSME3 MRPL58 ANXA5 EIF3I LARS1 PSMC6 EFTUD2 CCT3 SNRNP70 MTREX FARSA NME1 TMPO BANF1 HELLS UHRF1 CUL2 PSMC4 AKR1B1 SHMT2 TRIP13 GNB2 HSPA8 RPL21 ARHGDIB DNAJC9 DNAJA3 DNAJB11 WBP11 EIF1B TRMT10C NDUFA9 HNRNPK MCM3 H4C1 ATP1A1 VPS35 HNRNPDL JPT2 ACIN1 RBM8A NAP1L1 AIP SF3A3 RPL23A HDAC2 CANX HMGB3 RPIA AIMP1 RPS2 RPS7 YWHAE SKIC8 RRP1B HADH STIP1 POLD3 SEC13 HADHA DDX46 DDX24 PSMD1 SARNP RPS23 SF3B1 PBDC1 IKZF1 H2BC4 HNRNPCL3 NACA PCBP1 KDM1A MYL12A FAM162A WDR48 RCN1 FMNL1 PRPS2 ALYREF IPO7 C1QBP MSI2 CDK6 TBCA MRPS31 EXOSC10 RPL11 HNRNPM PDS5B CSTA PDHB NUCLEOLIN XRCC6 EXOSC2 HSPBP1 GRAP2 PRKDC BCLAF1 PSMA6 SLX9 HTATSF1 DYNLL2 XPO5 PSMD5 IGF2BP3 EIF4G1 RPL4 NUDC CPNE1 NOP2 RPL7A PSMA5 PEBP1 AGPS TPM1 PSMD11 DDX39A EIF6 SCCPDH EIF4B RBBP7 GSK3B SRRM2 YWHAG BUB3 DDX39B RPS25 RPS5 CSDE1 TFAM EVL ADSL EXOSC5 LRRC47 HNRNPA2B1 MYH10 PABPC1 WDR74 PINX1 NUP50 NAA50 XPO1 APEX1 TRA2B CTBP2 DSC1 NUDT21 MYH9 DNAJC8 COXFA4 NDUFAF3 SF3B2 ERGIC1 RHOA SIVA1 SLBP MKI67 TRIM25 MACROH2A1 MAPK1 PPP2CB RPL10 H3-7 CAPN1 RBMXL2 NAT10 RPS4Y1 FUBP1 MYL6B DHX9 SMC2 RPL5 PSMC2 DDX21 RPS8 VDAC2 RAE1 ACTR3 ARPC2 ZNF22 PAM16 RNH1 CCT5 U2AF2 TPX2 SEPTIN9 TCEA1 TALDO1 PSMB1 SH2D1A PRMT1 DYNC1I2 EIF4E2 PPP1CA IMPDH2 EEF2 SUPT16H PHF5A ALDH18A1 DARS1 PSMD12 RAC2 RRP9 MCRIP1 UMPS ACSL3 COPS3 HDGF CALM2 SLC25A5 DNAJC7 H1-3 BDH1 HSDL2 SNRPA1 AHSA1 MYH14 RPL27 DCTN2 DDX18 ABCF2 PHB2 MCM7 XRN2 TMX1 SET RALY RPL31 ACTG1 PSMD4 SRPRB PCBP2 CALU TCF7 MYL4 SF3B5 PUF60 PNN DDA1 LSM6 NUP153 SMC1A XRCC5 EEF1D DDX1 TUBB2A SMNDC1 DSP LIG3 EIF4H COX6C DSG1 APOL2 TMOD3 ECH1 MSH2 PDLIM5 PARP1 RAB35 RBM10 DAZAP1 CSNK2A2 GNB1L DHX15 ALDOA RANBP1 NUP37 PRMT5 RPS15A PFDN2 RBM34 ENSA PSMA4 KPNA2 EEF1E1 THEMIS CCT4 MRPL43 MRPS28 EIF3B PGAM1 STAU1 CPSF1 DHPS QKI SART3 PPP1R10 RBMX CFL1 MYO1G G6PD CFAP20 YARS1 NDUFV1 RPL23 ZAP70 PDAP1 RPLP2 PPP6C GOT2 DECR1 THRAP3 TPI1 HNRNPC FBLL1 NDUFS6 RPL34 SRP14 HNRNPUL2 HNRNPA0 RPS17 ELOC SNRPB2 ILF3 DNAJB6 RPL17 PDCD2 CAPZA1 CNP EXOSC9 EPRS1 LDHB RPSA ATP5F1B SNW1 DCAF7 NDUFA6 SYNCRIP TUBA1A SRP68 RPS10 ADA HSPE1 NDUFA10 SF3B6 CACYBP RPS16 GNL3 SETSIP LSM4 SF3A2 TIMM44 EIF5A SNRNP40 ARPC3 ATP5F1C ACTL6A SUB1 HNRNPAB ARF5 RPS4Y2 RTCB CCAR2 SLC25A6 LARP4 FASN GALK1 PSME1 SMC3 RUVBL2 PHB1 CHTOP METAP1 CBX3 GTF2I RAB11A FARSB RCN2 HNRNPH2 SNRPD2 NOP14 WIZ ABCF1 GMPPB RPS3 CAPRIN1 MRPL14 CHD4 VIM NUP98 POTEJ AFG2A SERBP1 TPD52L2 TCP1 NAP1L4 DPYSL2 DNAJA1 EXOSC7 MYB PPIH EIF4G2 MORF4L2 LSM8 SART1 CAT YBX3 NXF1 HSPA1L C11orf98 TAF15 GID8 IK RPS29 RPL9 COPB1 NUBP2 MAT2A NDUFA8 TIPRL PSMD9 ARPC4 CUTC COPG2 H2AZ2 HAT1 GAPDH EIF2B1 RPS28 NUSAP1 RAP1GDS1 ME2 SKP1 PLEKHA2 DDX6 ZFP91 HSP90AA1 HSPD1 MATR3 RPS15 TIMM50 NDUFV3 PHF6 EIF3E DNAJC10 RPS3A KRR1 NRDC SUCLA2 GDI2 G3BP2 PNO1 CTPS1 SRP72 PRPS1 CDC73 RPS21 HSPA1A WDR82 EIF3G CLPX SLIRP PPM1B FKBP3 IDH2 TUBA1C RSL1D1 N4BP2 ENO1 STAT3 FLNA CLTA TARS1 RPS4X DUT RPL3L NOP16 RPS14 PDHA1 ACOT7 RBM4 PRDX2 PFKM NONO SERF2 WTAP PFKP PAICS RFC3 ECHDC1 SMU1 RPL13 EEF1A2 LRRC59 RPL12 MCM5 PTMA RPS6 CSTB HSPA9 DRG1 TKT DERPC RPS11 ZNF207 CCT7 ARF4 MSH6 LCP1 PRPH NPM1 ANXA1 MAD2L1 EIF2S2 COPA SUCLG1 CDKN2AIP HNRNPF PRKCSH PCMT1 CPNE3 ATXN10 CAPZB PDIA4 VAT1 PGAM5 PBK ACAD9 TPM4 PGD RBM14 ANAPC4 EIF4E MTDH RPL38 SARS1 WDR5 PPT1 RPL30 PRPF3 PCNP RARS1 DDX50 SDHA YWHAB CAND1 RBM28 ERP44 RBM39 RNF2 MRPS7 RPL19 RPP30 YTHDF2 CBFB IKZF2 GSTP1 PSMD8 CDC45 GFPT1 PFKL POLR2B AARS1 SLC25A4 MCTS1 CYCS KHDRBS1

Column: 41467_2025_62099_MOESM4_ESM.xlsx-DD-04-038-Gene_Symbol
Genes (1305): ARCN1 RING1 CHD4 PRMT1 DDX42 USP7 PSMB7 EIF3I DBI HK2 ACTR1A MDH1 BANF1 YBX3 CCT4 PSME2 DDX6 MED20 DHPS GNL3 SLAIN2 HSP90B1 HNRNPH2 MANF TRMT112 DLST CDK1 IPO5 RANGAP1 HADHA ACAD9 SMC4 KHSRP NUDT5 IVNS1ABP CPSF7 ADA TAF9B TPI1 RPRD1B WDR11 SNRPA1 CPSF6 PDAP1 DHX15 FBLL1 SUPT16H TUBA3C CLTCL1 TUBB ALYREF DCXR VARS1 CTBP1 HNRNPA1 XPO5 BYSL RPL23 PPP1CA DYNC1LI1 PEBP1 PSMF1 PPIB NUDC SARNP RPL35A CFAP20 ENO1 MRPL27 PSMD8 PAFAH1B1 COX5B PSPC1 CS RRP7A NOLC1 CCAR2 ZNF346 LMNB1 HSPA5 DDX41 WDR82 ACOT7 RPL32 NOP14 SMC3 APEX1 EIF1B SF3A3 CLPB EXOSC9 UBA2 DDX47 EIF3F SND1 NHP2 ZNF207 PSMD3 VPS4A UBE2NL UBA1 CCT2 NUFIP2 ZFP91 SMU1 YARS1 SMARCE1 MYH14 RNF2 MAT2A CAD ARF5 RAB35 PSMC2 NONO PSMD10 DDX18 RB1 SSBP1 DDX1 THRAP3 WAS NIPSNAP1 MAPRE1 HMGCS1 SRSF6 MDH2 NCOA5 CDC5L FYB1 SEPTIN9 FKBP5 GRB2 HDGF GTF3C5 PRPS2 PDS5B RAB2A AKR1B1 RPL23A SNRPD2 LBR RPS19 SEC13 HP1BP3 CHCHD3 NDUFA7 NAT10 THOC6 KIF5B F5 PSMB1 SART1 ACTR3 SNRPB2 SMARCC2 NUBP2 UGGT1 CDC73 KRR1 HDAC1 PUF60 SF3B6 TRIR LCK BZW1 PDHA1 RPS24 SMNDC1 SLBP PDIA4 ARPC5 DERPC PRDX4 SFN COPS5 RPN1 KPNA2 DSC1 PTGES3 RPL27 SETSIP LSM12 KARS1 COPG1 SRP14 AGPS TRIM21 RRS1 XPO1 UFD1 PA2G4 P4HB PDHB DDX52 CORO1C CTBP2 CALU CSE1L RPL13 BCL11B UCK2 PCLAF CORO1A HSPA1L COPS3 TCP1 RPIA PRDX3 SSRP1 GAPDH RAP1GDS1 LARP4B GAR1 TXNL1 GOT2 EIF4B NDUFS2 MAD2L1 NDUFA9 SEC23B MSH6 MRPL14 GRAP2 MTDH PITPNB WDR48 EIF5A RPL7A PHF5A GNAI2 YWHAE HNRNPU CUL5 GSK3B PDIA6 H2AZ2 COPA RPS13 PARK7 RFC4 BOLA2 KNOP1 EXOSC6 PSMA7 EIF3A CLTA SAP18 ZCCHC3 BUB3 TOP1 COPB2 ME2 VPS35 RUNX1 PFKM TIMM13 SAE1 H4C1 ADAR PAK2 PAAF1 ACP1 POP1 GLIPR2 SMC1A DHX30 PPP6C MARS1 NOP56 DCTN2 DNAJC8 FASN VTA1 LRRC59 DDX17 WBP11 PIN4 EXOSC5 AHCY RARS1 HSPA9 SUCLG1 RPL34 CNP CNDP2 HNRNPA3 PIH1D1 NOP58 USP39 RAB11A SEH1L DARS1 HSPH1 ZRANB2 CD2AP ACAA1 RPS15A SNRPD1 HMGB1 FIP1L1 ECH1 PELO SMG9 PINX1 MRPS18B FKBP4 ATP6V1B2 RPA3 IGBP1 XRCC5 FLYWCH2 HMGB2 PRPH ARPP19 CBX3 STMN1 CAPRIN1 SNRPD3 UHRF1 RECQL SLC3A2 CAPZA2 MRPS10 EIF2A NACA POLD2 ADH5 NSMCE3 TUBA1A CARHSP1 TRA2A MPHOSPH6 RFC2 RFC3 CD2BP2 WTAP TBCA PSMA1 CPNE3 TYMS MRPL46 NRDC KIF2A SUGT1 RCN2 TBL1XR1 OTULIN CENPV AARS1 COX4I1 CDKN2AIP MACROH2A1 METAP1 SF3B4 TAGLN2 RPS7 TPM3 MTA2 NME1 RPS8 XRN2 POLR2B PSMA2 RPS5 FH PHF6 CRYZ CHLSN AK2 ENY2 TAF15 PSMD13 ADSL CAPN1 TUBB2A ATP5F1C EIF1AY SELENOH RBM25 HBS1L TRMT6 MRPL21 RPS18 EIF3G GNB2 RPP30 ACTL6A PPIL1 LDHB MAT2B CSTA PFAS RPLP2 NOL7 EIF6 RRM1 ACTN4 CGGBP1 PRPF3 RPL12 LYAR SH3BGRL EIF4E2 SRPRB RAE1 RPS28 LARP4 PSME3 AAR2 THEMIS PSMB4 CSNK2A2 RPL6 PSMB8 HTATSF1 RPS2 GDI2 GTPBP1 SMC2 YWHAZ STOML2 NDUFS5 EEF1A2 RPLP0 SARS1 PPM1A RPS9 RPL18 MAX STRBP KPNA1 CFL1 ADNP PFN1 MRE11 GCN1 TRIM28 PSMA4 SEPTIN7 MYCBP ASF1A CSDE1 ACSL4 CTPS1 ABHD10 CD99 STAT3 PSMD1 MRPL2 BUD31 FAM162A CSTF2T TFAM EVL VPS26B STRAP CD3D VAV1 PRDX2 MRPL18 ATP5F1B DUT RBM8A SRPK1 PABPN1 SLC25A4 MYL4 MARK2 CLPX ABCF1 ATP6V1A HSPA6 MRPS7 PAICS LARS1 PSMD11 HMGA1 TPM1 COPB1 RPL11 JUP DCTN1 HSDL2 FUBP1 PWP1 PDCD2 DDA1 FAM32A CBX5 MRPL9 TCEA1 TUBA1C U2AF1 FMNL1 TUBB4A PPP1R10 GCDH DNPEP CPSF1 CTSD RBM34 EPRS1 YBX1 RANBP3 U2AF2 MTHFD1L PSMA3 NDUFB10 POLDIP3 GTPBP4 HMGN5 NMT1 KHDRBS1 IKZF2 RAD23B RPL13A ENSA NAP1L1 CRIPT CMTR1 MCM6 RANBP1 PLRG1 SRRM1 AP1B1 EML4 OLA1 YTHDF2 RPL36 MRPL23 FBL ACSL3 TXNDC5 HSPA14 DDX21 EIF4A3 LSM6 SMARCA1 LSM14B RHOA ARGLU1 GFPT1 CAPZA1 RPS16 ARPC2 KDM1A GTF2F1 C11orf98 ORC2 SNRPA MSH2 LENG1 CIRBP SLC25A3 MRPL11 CDC42 TXLNA MRPL43 CSTF3 SDHA TMX1 CCT5 RTRAF PSMD2 MORF4L2 ACIN1 RPS21 EBNA1BP2 PCBP2 RPL26 PRKDC RPS20 TIMM44 NHERF1 CALR CLTB HSP90AB1 GSTP1 UBL4A HNRNPDL NPM1 RANBP2 SLIRP EIF4A2 CASP3 BCLAF1 G3BP2 PSMA5 ATP5F1A SPTBN1 RPS23 RAVER1 MRGBP NUDT21 GATAD2B GNB1L ZNF22 GSPT1 NDUFS6 EIF4E TRIM25 XRCC6 ZC3H15 RBBP7 ARHGDIA PRPF4 EIF3B AAMP FARSA SDHB SRSF7 POLDIP2 RBM22 WDR74 PSMD7 PGAM1 TPD52 IFI16 CAP1 SLC25A6 EIF2S2 EEF1G SAP130 EIF3J COX6C SRSF1 HNRNPA1L2 PRPF8 RAP1B CCT7 PSMD14 JPT1 DNAJB11 SCCPDH PDS5A LRRC47 LRRFIP2 RFC5 HNRNPK MRPS12 AIMP1 ATXN10 RNPS1 TPX2 RPS4Y1 CAND1 SH2D1A RPS4X PDIA3 EXOSC2 FXR1 DDX50 BCAT1 NDUFS1 EIF5B CEBPZ NUMA1 DYNLL2 HRNR DDX3X PRMT5 ZBED3 FEN1 RBM14 API5 RCC1 PCNA CRBN MRPS2 PSMD5 EEF1B2 HNRNPA0 RAB7A MTA1 PYCR2 PSMC4 CBFB PCNP NUP50 MCM7 WDR18 SET LASP1 EEF1D EXOSC7 RALY RPL5 EIF3D POTEE UPF1 GPI DNAJC19 HAT1 MRPS28 MRPS35 MYO18A PSIP1 NTPCR SYNCRIP DDX46 YWHAB RPL15 TIPRL SF3B3 CASP14 EEF2 MRPS27 ARF4 RSU1 MCTS1 NEDD1 RPS15 RPL17 VBP1 AIFM1 RPL10A PSMD9 NELFE H3-7 CWC15 FAM120A IPO7 PFDN6 HCLS1 EIF4A1 ZC3HAV1 PFDN5 FARSB STEEP1 MRPL37 RCN1 NPM3 RBM28 ZAP70 TCOF1 PAM16 MCM4 STAU1 TPM4 TAF4 DDX39A USP11 NUSAP1 RPL28 SNRNP70 HDAC2 HNRNPC RPL21 RUVBL1 ECHDC1 ATXN2L CNOT1 RPL18A TPD52L2 RSL1D1 APOL2 MRPL55 PPM1G MYEF2 DENR MSN POLR2E PARP1 MCM3 PFDN2 ALDOA GSTO1 RPS26 CDK6 RPL3 GLUD2 CANX ARHGDIB PCMT1 SRP68 PRRC2C VIM GANAB RBIS PSMD12 THOC3 ATP5PO YTHDF1 MTREX C1QBP SRSF3 TCERG1 MYL12A HSD17B4 TOMM34 CD3E EIF4G2 WDR77 TMOD3 NDUFAF2 NSUN2 SIVA1 YWHAQ LMNB2 TLN1 RPS17 HSP90AA1 SF3A2 GNAI3 HELLS RPL8 HPRT1 TUBG1 RPL35 PPIH HNRNPH3 SF3B2 HNRNPA2B1 ACTG1 RRP9 PNP GRWD1 DNAJC10 DNAJA2 RNASEH2C TALDO1 ETF1 NDUFS3 TSLIG2 CDC45 STAT5B LCP1 PSMB3 PRPF19 PGK1 TCF7 PHGDH EIF3CL DBNL ABCE1 AFG2A LSM8 VDAC2 DLD RTCB CLTC SLC25A5 GRSF1 NDUFAF3 G6PD DBN1 USP5 SNRNP200 NIFK ARHGEF2 MBD3 EXOSC4 RPS6 GLYR1 COPG2 CCDC86 DNAJC2 RPL38 H1-3 POLD1 GFM1 SEPTIN6 MAGOH EIF2B3 WDR1 TRAPPC3 CHTOP HARS2 NOP16 HSPBP1 CUL4B ELOB CRKL DAZAP1 IGF2BP3 CMSS1 DHX9 LRPPRC DNAJB1 SMARCC1 NOL6 ANP32B PFKL FOCAD SLX9 HSD17B10 AHSA1 LANCL1 NDUFV3 ELOC UBAP2L ANP32A SF3B5 DCAF7 DIMT1 EXOSC10 NDUFA6 LLPH PHB2 MRPL39 TUBA4A NOP2 PFDN1 ABCF2 PTPN1 RPS25 RBM10 MYH10 CCT3 PPP2CB SPTAN1 PSMD4 PSME1 KPNB1 SNRPB VCP FABP5 CDC37 NUP93 PSMC3 GPS1 DNAJA3 RPL22 SSB CNBP UBAP2 DNAJC7 RBM39 RBM3 MRPL58 PNN CYCS MKI67 FUBP3 CTNNBL1 IQGAP1 RTF1 ATP5PD SAFB2 PSMC5 ATAD3A DKC1 DSG1 SNRNP40 ANXA6 RPS3 DDX5 ARPC3 SUCLA2 NARS1 ETFB DDX19B H2AX LCP2 PPT1 BLMH RPSA PYCR1 EIF3H MTHFD2 PFKP NSF RBM17 EDF1 CCDC124 SRRM2 MTAP RPS29 DDX24 MCRIP1 HYOU1 PNPT1 SERF2 PSMC1 HSPD1 ILKAP PSMA6 RPL9 ALDH18A1 CAT POLR2H DPYSL2 RAB1B SRP54 SKP1 CSNK2B PSMD6 ESYT2 CHMP4B CNOT7 COPE SUB1 CNOT2 SHMT2 HNRNPUL1 FMC1 MSI2 IDH3A MRPL16 ATP5ME NDUFA10 TFRC RBM15 CDK5 TRA2B TUBGCP2 NASP MORF4L1 DNMT1 EFTUD2 FLNA PGAM5 PABPC1 NAA50 MYL6B GMPPB MYB MATR3 DNAJB6 HNRNPM PPA1 ACLY GGCT NUP155 EIF2S3 POTEJ SNW1 DECR1 DYNC1H1 MCM2 DEK IKZF3 PPP1CB EMG1 TSLIG3A PSMB9 PPP2R1A VRK1 RPL30 RAN GMPPA ERH UNG PDCL3 ELAVL1 THYN1 SF1 NUP37 RBM7 DYNC1I2 MRPS26 PPM1B TARDBP EIF4H MTHFD1 RDX RNH1 TKT ANXA1 TARS1 HNRNPL CSTB PRPS1 LIG3 FRG1 MAP4 NUB1 PSMB2 GADD45GIP1 NAP1L4 TOP2B SRP72 NUCLEOLIN DDB1 PRKCSH FDPS LDHA RPL37A TUFM H1-5 CAPZB SRM PSMG1 EXOSC8 HADH SNU13 CCT8 TSLIG3B CACYBP SEPTIN2 RPL24 EIF3E DNAJA1 WIPF1 MYL6 SF3A1 TIMM50 SART3 HCFC1 CALM2 TBC1D15 RO60 STK39 RUVBL2 NXF1 PCBP1 MCM5 G3BP1 GTF2I VDAC1 PLEKHA2 UCHL5 TRMT10C ACOT8 RCC2 ILF2 BAG2 EXOSC1 VASP RPS4Y2 MAPK1 ERGIC1 RAB8A GMPS ZFR RPS11 PATZ1 CDV3 DRG1 PTMA EZR RPL3L RPS12 CHAF1B H2BC4 MBNL1 RPA1 MAP7D3 DHCR24 PRRC2A RPL19 CNOT9 METAP2 YWHAG LSM4 FUS EEF1E1 DSP NOP10 SF3B1 PTBP3 RPS14 PTBP1 SMARCD1 EIF4G1 EIF2B1 SERBP1 CNOT3 RPL31 ARPC1B ILF3 RPL7 JPT2 SRSF9 EIF5 ESD UMPS GART SRP9 HADHB CC2D1A RPL14 ERP44 CDC40 C8orf33 MYD88 ATIC CUTC MRPL53 CPSF3 IKZF1 GLUD1 MRTO4 RRP1B ERAP1 CKAP5 AASDHPPT DHX33 EIF2S1 SRFBP1 LGALS9 ARPC4 RBBP4 HSPA1A TMPO NDUFV1 DDX39B PHB1 RPL4 HSPA8 MRPS23 SMARCA4 ACTR2 QARS1 HNRNPCL3 WDR5 NDUFA8 MZB1 SRRT RPS3A MRPL17 GTF2B POLD3 RBM4 IK DNAJC9 PKM SYNJ2 MRPL3 PDLIM5 TUBB1 RPAP3 RBMXL2 CPNE1 POLR2C SATB1 RPS27L GID8 PYM1 SAP30BP N4BP2 LIMA1 ECI2 HNRNPUL2 SLTM RACK1 RPF2 COPS4 EWSR1 HNRNPR ZC3H14 STIP1 HNRNPH1 RAC2 HSPA4 PSMB5 COPS2 H1-10 CSNK2A3 MCMBP EED SKIC8 MRPS31 SMARCA5 PABPC4 PRPF6 COXFA4 IMPDH2 RPS10 PBDC1 VAT1 RPL36A NUP98 GLO1 PBK RBMX CCT6A PGD HNRNPD DDX23 PSMC6 HSPE1 RPL27A TRIP13 HNRNPAB GARS1 ATP5MG RRM2 PPP2R2A APMAP GPKOW IARS1 GATAD2A HIRIP3 TTLL12 GALK1 MYO1B NUP153 HNRNPF ANXA5 UBXN1 GTF2F2 FDFT1 MYO1G PRDX6 AIP SFPQ HMGB3 RPL10 FKBP3 DNTT IDH3B IDH2 MYH9
